Paper: PMC12265363
Gene lists read by software from the paper's tables and supplementary files (Rummagene). Names were converted to human gene symbols, whatever the organism studied; row order is not kept.

Column: 13104_2025_7388_MOESM2_ESM.xlsx-SDE_Pre-infected_Symp-vs-Asymp-gene
Genes (15): ACP6, AOC3, BCO2, DCSTAMP, FBN1, IFT56, IGFLR1, IL1RAP, JADE1, PIGR, PPP1R9A, SIN3B, SLC14A1, WDPCP, ZNF317

Column: 13104_2025_7388_MOESM2_ESM.xlsx-SDE_3dpi_Symp-vs-Asymp-gene
Genes (26): AOC3, FBP1, HADH, HSP90B1, HSPA5, IFT56, IL11RA, IL1RAP, MELK, MGAM, MT-ATP8, MT-CO3, MT-CYB, MT-ND3, MT-ND4, NPL, NUSAP1, NYX, PALM3, PDE2A, PRSS2, SIN3B, SLC49A4, WDPCP, ZNF10, ZNF317

Column: 13104_2025_7388_MOESM2_ESM.xlsx-SDE_7dpi_Symp-vs-Asymp-gene
Genes (319): AACS, ABCG2, ACOXL, ACP6, ADCY9, ADGRG3, AFG2B, AGO2, ALOX15, ANAPC5, ANKRD28, ANKRD37, ANO9, AP3B1, AP3M1, AP4S1, AQR, ARAP3, AREL1, ARHGAP18, ARHGDIB, ARHGEF40, ARL8B, ARMC7, ARPIN, ATOX1, ATP10D, ATP2B2, BAHD1, BEND5, BEND6, BOLA1, BRD8, BRIP1, C1QTNF6, CAPS, CCDC3, CCDC92, CCR4, CCR8, CCSAP, CD300LB, CD6, CD74, CD79A, CDC42SE2, CLEC4D, CLN5, CNKSR3, COG5, CORO2A, COX5B, CXXC5, DCP1B, DENND1C, DGCR2, DHRS12, DHRS13, DHRS9, DNAH7, DNAJC28, DNMT3B, DRC10, DYNC2I1, DYRK1B, EBI3, EEIG2, EIF1AX, EIF2AK3, ELOVL6, EMID1, ENTPD4, EPAS1, EPG5, EPHX3, EPPK1, ERCC4, ERCC8, ERG, ERP27, EXOSC1, EXOSC2, F2R, F2RL3, FANCL, FAT1, FBN1, FBP1, FBXL4, FBXO15, FKBP7, FLVCR2, FOCAD, FRY, FUT8, GAN, GCSAM, GDAP2, GET1, GGACT, GLI4, GNAO1, GNL3, GPSM2, GRN, GSDMA, GSR, GUCY1A1, HACD2, HAUS5, HBEGF, HDAC9, HIVEP2, HPGD, HSBP1, HSDL1, HSF2BP, HYCC2, ICMT, IFRD1, IFT38, IFT43, IFT56, IGFLR1, IKBIP, IL11RA, IP6K2, IRAG1, ITPR3, JADE1, JCHAIN, JKAMP, KATNIP, KBTBD4, KIAA0753, KIFC3, KMT5A, LAMP1, LRRN2, LTBP3, LY6G5B, LY9, MAIP1, MAPRE3, MARCHF7, MDK, MED12, MICAL2, MINDY3, MMAA, MOB1A, MORF4L2, MPI, MPIG6B, MPP1, MTARC1, MTCP1, MTG2, MVB12A, MYBL1, N4BP2, NAA20, NADK2, NALF2, NAP1L1, NDUFAF4, NDUFS3, NF2, NFATC2, NINJ1, NKRF, NLN, NMNAT2, NPAT, NSUN6, NT5C3A, NUDT17, OSBP2, OSBPL5, P2RX1, PANX1, PCGF6, PCYT2, PDCL, PDE9A, PDLIM1, PHF10, PHF8, PITPNM1, PLEKHD1, PLPP1, POGLUT2, POP1, PPARG, PPCS, PPIE, PRELID3B, PRKAA1, PRKCA, PROCA1, PRPF4, PRPSAP2, PRSS2, PSEN2, PSMB10, PTBP2, PTMS, PTPMT1, QSOX2, R3HCC1, RABAC1, RABGGTB, RANGAP1, RARS1, RASGRP3, RBM19, RCCD1, RFX3, RGS18, RHBDF2, RHOBTB3, RING1, RNF122, RPP25L, RPUSD1, RUFY3, SAAL1, SAV1, SCARB1, SCO2, SCYL2, SEC22A, SERAC1, SFR1, SH2B1, SIRT6, SLAMF8, SLC14A1, SLC16A5, SLC19A2, SLC25A33, SLC25A40, SLC25A46, SLC75A1, SMPD3, SMU1, SNAP29, SNX27, SOCS2, SOX6, SP4, SPDEF, SPIDR, SPINT2, SPSB1, SRD5A3, STAB1, STK17B, SULT1C4, SYT7, TAF4B, TAF8, TANGO2, TBC1D30, TCF7, TCN2, TCTN1, TGFBR2, THG1L, THOC1, TMC4, TMEM120B, TMEM143, TMLHE, TPD52, TPM1, TPM2, TRAF6, TRAPPC10, TRAPPC12, TRIM58, TRIM68, TRIQK, TSC22D3, TSPAN15, TSTD2, TTC7A, TUBB1, TXK, TXNDC5, UBXN1, USP28, VDR, WDPCP, WDR20, WDR89, XPO5, YEATS2, YTHDF1, ZCCHC9, ZFP62, ZFP69, ZFYVE28, ZNF10, ZNF18, ZNF283, ZNF317, ZNF335, ZNF395, ZNF444, ZNF500, ZNF557, ZNF570, ZNF613, ZNF696, ZNF75A, ZNF79, ZNHIT3, ZNRD2

Column: 13104_2025_7388_MOESM2_ESM.xlsx-SDE_15dpi_Symp-vs-Asymp-gene
Genes (30): ADAMDEC1, ATXN7L1, CD99, CHORDC1, CLU, COL1A1, CPB2, DEPDC1, DUSP2, ECM1, ENDOD1, F11R, IL11RA, MAP2, MAVS, MINDY3, MRPS15, NAPSA, NMRK1, NUPR1, PARVB, PIGR, PSMB8, RSU1, SLC14A1, SUV39H2, TXNIP, VWF, ZFP69, ZFYVE28

Column: 13104_2025_7388_MOESM3_ESM.xlsx-SDE_Symptomatic_3dpi_vs_Pre_inf-gene
Genes (11): ADM, BATF2, BPGM, IFIT3, IL1RAP, KCNMB4, PTX3, RBMX2, SOX15, TJP1, ZNF317

Column: 13104_2025_7388_MOESM3_ESM.xlsx-SDE_Symptomatic_7dpi_vs_Pre_inf-gene
Genes (65): ADM, AFG2B, AGO2, AHNAK, AHSP, BATF2, BEND5, BEND6, BPGM, CD300LB, CDC25A, CDKN1A, CREB5, CSF1, CXCR1, DCSTAMP, DIS3L, DRC10, FBXO31, FXN, GEMIN5, GSDMA, GTF2B, GZMA, H4C8, HJURP, ICMT, IL10RA, IL1RAP, IL2RA, INPP5E, IRF1, IRF2BPL, KAT6B, KCNMB4, KRT10, LTA, MTPAP, NAPSA, NEBL, NOD2, NUP35, OSBPL5, PRKX, PROCA1, PTX3, RAB3IP, RRM2, SERAC1, SGSM1, SLC28A3, SOX15, SRD5A1, SYT8, TGFBR3, THUMPD2, TJP1, TMEM267, TPD52, TRIM35, WSB1, WWOX, ZNF317, ZNF500, ZNF570

Column: 13104_2025_7388_MOESM3_ESM.xlsx-SDE_Symptomatic_1dpi_vs_Pre_inf-gene
Genes (22): ADAMDEC1, ADM, BATF2, BPGM, CDKN1A, CYP51A1, DCSTAMP, FBXO31, GSDMA, HJURP, IL1RAP, KCNMB4, LRRC45, MAP2, MINDY3, PTX3, RPUSD1, SOCS7, SOX15, TGFBR1, TMEM161B, ZNF317
